Paper: PMC5410061 (part 10 of 13)
Gene lists read by software from the paper's tables and supplementary files (Rummagene). Names were converted to human gene symbols, whatever the organism studied; row order is not kept.

Column: 12864_2017_3719_MOESM4_ESM.xls-common_peaks_related_genes-Unnamed_6
Genes (1107): SETD1B CEP170B CDKN1B NR2F2 SPRY2 RNF26 ZBTB4 NUP62 PLEKHH3 IL18BP NIBAN1 COG1 PXDC1 MUL1 CPXM1 TRAF6 IL17RC ACVR2A GAB2 PATZ1 ZCCHC2 ITPRIP CPTP PURA GPR146 C2CD2 EMSY FAM20B SSU72 UBALD1 MAP3K11 MYH7B SOD3 NAT10 OBSL1 C1QTNF2 NTMT1 YWHAG MRPL16 ATF5 ELOA AHDC1 RBM15B NSD2 SH3D19 DICER1 TST WNK1 MLXIP PLEKHO2 B4GALT5 MESD PRRX2 ARHGAP25 TRIM8 ASXL2 VASN ZBTB11 P3H3 HEG1 PJA1 NISCH SP1 CCDC85B KIAA2013 RBM25 MECP2 UPF2 GPATCH4 HOXD4 CCAR2 MTCL2 ADAMTS5 CAMSAP1 PCSK7 TIAM2 MTRR ARID4B LARP1 FURIN BCL2L13 PPP1R3E KLHL29 GFOD2 NCOA5 RALGDS SVIL HNRNPU LEMD3 FRY ARHGAP35 TGFBRAP1 MYLIP TRIM21 TMEM42 PELO WDFY1 CECR2 PLAT HLX NEU1 HAUS5 PHRF1 DLL4 TRAK1 ZXDC SAFB B4GALT7 USP10 URGCP C11orf68 TPM1 CNPY3 TMEM115 ENTR1 ZNF576 UROS CIPC PPAN RAB11FIP2 ZDHHC3 SAFB2 DEF8 CD14 ST3GAL2 MTMR1 LDLRAD4 ULK2 ZNF366 MICAL3 ICOSLG IQCC PACSIN2 ECHDC3 TESK1 METRNL RBM14 MAFB GJA4 CNOT12 CFAP410 SETD2 SOBP LIG3 TOE1 MAF1 CTR9 WDR91 CITED2 FITM2 FYCO1 AFF4 IRF2BPL PPP1R3B FZD6 ZNF202 ZBTB17 MED9 ATXN7 UBE2K SCAF4 PGRMC2 NBR1 ZNF205 EFNA1 CDS2 SEMA3G DNAJC14 ARK2N TBX2 RFFL PHAX FBXO42 PTH1R THBD SPPL3 EIF4G1 MAP4K4 PITPNM2 LARP6 TBC1D16 DYRK2 CHD7 H2AX FOXN3 KANK3 RPUSD1 ZNF22 POLR1B BOD1L1 EIF2B4 PPM1G CHST3 LMO2 PI4KB CD83 ZBTB2 CDC42EP1 RGS3 E4F1 ZSWIM8 PTX3 SOCS6 TBCC AMOT KLF6 SIK3 PLEKHO1 NOL9 TSC22D1 ITSN2 LIMA1 KIAA0513 DEPP1 KMT2B EIF5B GUCD1 CCM2 ATXN7L3 RUNX1T1 MBP ZNF787 BRD3 BNIP1 RING1 HEXIM1 SIRT7 SETX MEGF8 MED11 TSKU ABLIM1 KMT2A FAM193A MSL1 ESRRA PCDH12 PPP1CA PCF11 CLIP2 ADAMTS15 CSRNP1 BTBD7 PCNX3 EIF3A AEBP2 EMILIN3 SERTAD3 BSDC1 ZBTB34 IQSEC1 IL10RA GOLM1 ADM PPL GPATCH3 PLK2 TASOR2 POGZ BRWD3 ZNF609 FHOD3 SLC25A37 GPANK1 ADCY9 MRPL21 OGDH ZFP64 BICRA ACIN1 TMEM200B MPHOSPH8 ZNF496 CALD1 TMEM185A CCDC8 MRPL14 FBXO38 RNF145 GMPPB CCNQ CXXC5 HMGN4 RIPOR3 PEX14 NKAPD1 CREBBP TMEM52 CDK13 MAP3K3 DEAF1 ZNF174 DENND5A MSANTD4 GADD45B ITGB1BP1 IFIT5 C12orf43 SCARA3 KIRREL1 FAT1 PLOD1 MTERF4 WRNIP1 ACTN4 WDR24 BRD4 TREX2 LENG9 WDR55 MLLT1 TOR4A SART3 IER2 RIPK1 RAPGEF2 OGFRL1 ZFTA BRD2 DDX23 EXOSC4 TOR1B GNA12 KLF4 PPP1R9B TTC19 CHMP1A ZBTB7A ARID1A IER3 UBP1 ABI3 MAST2 RRS1 BICRAL RETREG1 SLC35F6 KMT2D TOR1A CEBPD IKBKB DIPK1B SZRD1 ASXL1 ANGPTL4 C7orf25 TMEM186 ERP29 GATAD2A PRMT9 SLAIN2 KLF9 NR2F1 WIZ CIITA TARBP2 ARID1B PODXL TRMT2A ISCA1 NRP1 SH2B1 SLC41A3 MYO10 MRPS34 SNRNP35 TMEM80 CKAP4 MYH9 TENT5C EXOSC6 PIAS4 TTF1 CRAMP1 UBE3B SCARF1 JAG1 CWC22 FBXL19 CLU SLC35E2B PAGR1 ZBTB47 DST CEP68 NOB1 ARIH2 LYN IRF2BP1 IGFBP5 ACVR1 GCC1 DLG5 ZBTB1 SCARF2 KDM5C ARHGAP23 KLF15 CIC TCEAL2 RBMX2 SNRK NAT9 PLCG1 CDCA4 BAG5 CEBPG SASH1 GATA2 ERG CHPF RALBP1 MCAT TMEM8B MEOX2 ADGRA3 REXO4 HNRNPM RGL1 AP5Z1 EHD1 LARP4B KDM2A SGMS1 OLFML2B EDF1 ATXN7L2 SMAD2 SCAF1 MRPL54 AUTS2 PHLDB1 POLR1G CREB1 ERBB2 TENT5A AKAP8L NFKBIL1 HECA PLXNB1 ANKRD24 CANT1 SPRED2 BLOC1S4 ADRB2 DIPK2B CYB561D1 CYREN ZNF532 PLEKHM2 AP5S1 PEAK1 GIMAP1 GPAT4 SYNRG BAHD1 EHD4 TRIM26 POLR3E GIMAP6 MRTFA SETD3 MIA3 EHBP1L1 CTBP2 DDX31 LAMC1 SAP30BP CDC42EP4 BCAR3 LRRC8A ADAR SYDE1 ZSWIM6 PLIN4 ZDHHC12 SHOC2 ADGRL2 TBC1D10B GZF1 NCK1 ZBTB7B NR2F6 CAMLG FUT4 OTUD4 PSME3 YJU2B NID2 HMOX2 LEMD2 NET1 EVI5L HELZ TGIF1 KLF13 GAS2L1 OLFML1 ATOH8 SRRM2 DCUN1D3 HNRNPAB ITGA5 SEMA6A CNNM3 ZBTB43 PITPNM1 CCDC80 COX19 CDK12 MEX3D EGLN1 ZNF362 EMILIN2 TBL1Y MYOC HIVEP1 ATP8B2 TAOK2 MBD3 POLE3 FUT8 ADO PINX1 PRKCSH TPM4 CLEC3B LYAR ZFTRAF1 EXT2 SEMA3F WDR20 ARF6 NUP153 NACC1 SIN3A ANKRD10 NFIB TMEM175 CBX4 TSR3 MTF1 TAPT1 DDX42 REV1 UROD BRD8 COG4 MRM3 IKBKG ASB8 BAHCC1 DNAJC3 FOXO3 TRIM65 TRIM68 ANKRD40 DOK1 ZC3H4 CTNND1 LRRC14 GALNT2 POFUT1 AGAP3 CDC42EP2 CCDC88C GARRE1 RILPL1 FHIP2B PTGFRN SRF SECISBP2L NSMCE3 DAB2IP ZNF79 MYBBP1A BORCS6 FKRP IP6K1 CHST15 AATF NIPBL HYAL2 VWA1 FJX1 CCDC149 ZNF503 OGA EGLN2 WTAP PHF13 TERF2 HNRNPUL1 XPC THSD1 ZCCHC3 RHOB ZBTB18 NIBAN2 SPRY1 CCDC9 FAM193B ARMCX6 RPS6KB1 GADD45GIP1 RBM6 PER1 VEGFA JCAD RREB1 EXTL3 MTMR3 JUNB OLFML2A RTL6 FOXK2 UTP3 TNFRSF11A BMP4 KLF7 AGAP1 ISG20L2 SIX2 FHIP1B ARGLU1 INSYN1 PKD1 METAP2 COL6A1 WAPL RCSD1 DENND2B EGFLAM WDR33 DCHS1 NSUN2 GOLIM4 PCDH1 CLIC5 LETM1 SUPV3L1 HSPA13 IRX3 RIC8B GADD45G OLFML3 THAP3 RNF19B HTATSF1 TBC1D1 RARA PYM1 TIMM29 MOB3C FRMD4B SCO1 ABCF3 NDUFS6 WDR26 NR3C1 POMGNT2 ANKRD28 PPP1R26 ARL16 PPP6R2 ADAMTS1 TENT5B ZNF318 LRRC32 RAPH1 RABGEF1 LTBR HDAC4 DOHH PPP1R16A SH3PXD2A HIVEP2 CLDN5 CREBZF GGA3 DHX34 FUS PPP1R3D ZNF282 ZNF598 RNPEPL1 MXRA5 ST6GALNAC2 ZNF622 CCDC127 CALHM2 VPS26C CSK KCTD10 ZNF768 SMUG1 TAF5L UBTD2 DUSP10 LRP3 GFOD1 DDX21 H1-3 SH3BP5 CSNK1G2 ARVCF CTIF ANKS1A CASC3 DDX20 LDB1 NARF DNAJC18 CAPNS1 NDUFV3 GLYR1 MGAT2 DCTN4 MRPL36 SUSD6 PHF12 DEK EP300 TECPR2 MRTO4 KDM3B TMUB2 NOTCH4 MAP1B TACC1 CHTOP ENG CNP PTPRCAP C5orf24 ANP32B OTUD7B SERTAD1 ZC3H13 TENT4B FBXW2 G0S2 ARL4A NEK9 TMX4 CCDC102A MSN TMA7 GIGYF2 CDC42BPB TAL1 PBXIP1 SLC66A1 SMPD1 TEN1 SPSB3 STAT2 UQCC3 PPP1R15A C1orf174 WDR45 FKBP8 CD40 C19orf47 SETD1A RND3 LIFR SERTAD2 NUMA1 RASSF10 CLEC14A KBTBD2 CHST14 PLEKHF1 CCDC124 FOXO4 TFE3 NSD3 TCOF1 TNRC6C PSMD2 TAF15 SPAG7 SPCS2 PEAR1 PARS2 ZNF438 RRBP1 AMBRA1 EIF3J RABL6 UBE2Q1 JADE1 ANKRD11 UBFD1 PDE4B HES3 CHD3 ALG12 RIC1 NPLOC4 N4BP1 KCNJ8 PPP2R5A FAM171A1 RNF6 PIK3CA A4GALT SLC43A2 GPRC5B INKA1 KIF3C RASA3 HIRIP3 PGAP6 TLNRD1 RUSC2 USP4 POFUT4 TMEM204 TRIM44 IRF3 TNC JADE2 ANKRD39 EFNB2 SMARCD3 AFDN PMEPA1 HCFC1 CHMP4B PLXND1 UBE2H GAS7 TAB1 ZBTB22 ITPKC CDC42BPA HNRNPA3 ABL1 ZFYVE1 SLC16A5 FBXW4 AHNAK NUDT1 ZBTB16 PRDM4 PTMA ZNF71 ZIC1 ZDHHC14 CNNM4 HSP90B1 VWF SRP68 UBE2O MAZ SRSF4 ZNHIT6 FBXO31 CRTC3 RBFA NOM1 RBPJ SOCS3 SH3BP2 PARG PUS1 CCDC71L SSH1 HOXD8 STX17 ANGPT2 B4GALT1 ZNF655 SDHAF1 TBC1D9B TAPBPL ZNF662 PPM1B ICMT APBB1 JARID2 DEDD2 GBA2 CHERP ANKRD27 TRIP12 DNAJB1 NR1D2 SLC38A10 C1orf74 ATP9A AMOTL1 TRAPPC12 ESS2 KSR1 RSF1 GTF2F1 AFG3L2 ARAP3 QRICH1 IRGQ MGAT1 PPP6R1 OSBP TCF15 SIAH2 STK35 MACF1 LIN54 ADGRD1 ZNF212 CORO2B FOXO1 SMO NUFIP2 SMAD6 RB1CC1 PRRC2C MAGI1 BCAR1 ARHGEF3 AXIN1 ASRGL1 RWDD3 TTYH3 ZMYND8 CCDC9B RGMA FAM50A CD248 TRIM47 STX16 LAMB2 DACT1 MON1B AEBP1 RNF157 KCNQ4 ICAM1 EN1 MDC1 MAP3K10 SMC1A SUPT5H ZNF316 ENAH ZNF830 COL6A3 CYB5D2 ING2 ASB6 SFSWAP AKAP12 LLPH PNN N4BP3 DGKZ WIPI2 RASA1 BACE1 LRP6 ARHGAP21 CHMP6 TRIM41 YAP1 RRP15 EIF4ENIF1 MIDN PRRC2A BCL9L RASIP1 TUT7 TNRC18 NDUFB8 NOP53 CHD9 BHLHE41 INKA2 MAN1C1 SIN3B TAF3 EIF2AK3 SETDB1 FAM43A ARMCX3 CD93 TADA2B IQCJ-SCHIP1 SART1 PRPF38B INVS POP7 TNFRSF1A KAT6A GALNT1 KIF13B HS6ST1 MMP2 ANKH ZC3H11A RAB3GAP1 POGK ADPGK LUC7L ARHGAP6 ORAI1 BPNT2 CDR2L RIT1 TMA16 SETD5 ICAM2 BHLHE40 LAD1 BTG2 MAGEF1 FZR1 ANGPTL2 FBXO32 PABPN1 SDE2 FAM53B SLC35E1 THAP7 TRADD MXD4 ISG15 SFT2D3 UVRAG DCTN1 MN1 MPHOSPH10 NSRP1 SLC25A28 ETV3 ANAPC7 SCARA5 NRDC ARHGEF40 LRP10 SMAD7 LANCL2 SH2B3 FBXW7 TSLIG3A ZRSR2 SRRT RAPGEF1 RNF4 GLIS2 MTHFR LUC7L3 NUAK1 RAB35 NHERF2 NOSIP SMIM15 CHD2 ZGPAT TOR1AIP1 FTSJ3 KHNYN WBP1L ZNF839 MAML1 TACC2 PEX6 MTSS2 PLAGL1 OLFM1 FOXK1 SAP30L PAF1 CAMSAP2 EBP ULK1 SNRNP70 NUBP2 ARL6IP4 DAXX ZRANB1 POLR3GL ING1 DDRGK1 RNF121 ATG2A PLEKHG3 MTCL1 YTHDF2 DAAM2 GRK3 SLC25A34 ZBTB10 BRMS1 NMT1 EMILIN1 MAFK SYBU IL17RA KIF1C PTPN1 GIMAP4 P3H1 MARVELD1 ETS2

Column: 12864_2017_3719_MOESM4_ESM.xls-common_peaks_related_genes-Unnamed_7
Genes (177): CCDC102A VEGFA MMP2 FBN1 CCDC8 SERTAD3 HS6ST1 CCDC124 DHX34 MYLIP MEX3D GFOD1 NR2F6 EHBP1L1 CLU SRRM2 ARMCX6 SART1 SOD3 ANGPTL2 TNRC18 SGMS1 SH2B1 FKBP8 UPF2 CDC42EP2 S100A16 WNK1 CAPNS1 HNRNPU CDC42EP4 POP7 QRICH1 LRRC8A PSMD2 SART3 HECA HNRNPAB PAGR1 WDR26 CD14 MPHOSPH8 CDK13 ZNF830 SHOC2 PPP1R9B TRIM8 TENT5C ISG15 ATOH8 HCFC1 ZNF316 LIG3 KLF13 HOXA5 ZBTB10 ST3GAL2 FOXO4 BACE1 HSP90B1 DEK ZNF839 MSL1 MGAT1 HYAL2 SH3D19 HMGN4 GLUL PPP1R15A AMOT CLEC14A TRMT2A G0S2 SNRNP35 ARAP3 NRDC PLIN4 SPCS2 BRD3 BAHD1 BTG2 CCDC80 RAB35 EMILIN1 SMAD7 NR3C1 NR2F2 NDUFB8 MRPS34 UTP3 MGAT2 KIAA2013 ZBTB47 SAFB2 CDC42EP1 METAP2 UBE2H TUT7 TRIM44 ACTN4 C1orf74 CD93 PPP1CA FOXN3 RUSC2 EIF3J APBB1 MRPL36 SMPD1 DLG5 FAM50A PABPN1 SH3BP5 BCL9L AHNAK GRB2 SUPT5H RHOB TPM1 PXDC1 CD248 DCUN1D3 PSME3 UQCC3 OGDH SRP68 TMEM115 ZNF609 ARL6IP4 PGRMC2 C11orf68 BRD2 ARMCX3 MYO18A CXXC5 SCO2 KLF9 NMT1 MYOC CEBPD DNAJB1 TCEAL2 SERTAD1 FBXW4 CDKN1B TST IER3 EGLN2 JUNB IL18BP DCUN1D2 CEBPG ARK2N IRF2BP1 GPANK1 ANKRD11 BRMS1 SFSWAP UBE2K SLAIN2 ZNHIT6 ZNF239 TGFBRAP1 SMAD6 SPAG7 DNAJC14 PPP2R5A ZNF622 ZRANB1 FOXO3 LAMC1 THBD GADD45G FAM43A DYNLL2 SPRY1 MAP3K10

Column: 12864_2017_3719_MOESM4_ESM.xls-common_peaks_related_genes-Unnamed_8
Genes (286): PLK2 NFKBIL1 MRPL14 ANKRD11 SEMA3F WDR45 PCNX3 TMEM80 PAF1 C1orf174 TNFRSF1A MRPL16 AFG3L2 UTP3 TRADD CD14 GFOD2 ZFP2 IKBKG ZNF830 PDIA4 JUNB RNF121 MTSS2 FAM20B TAB1 LETM1 THAP3 P3H3 WRNIP1 ZNF598 INSYN1 ETS2 ALG12 ABCF1 ALDH5A1 CDC42EP2 TMX4 MAP3K3 ICOSLG PLAT ZBTB7A C19orf47 CDC42EP4 KDM5C PPAN GADD45GIP1 ARID1A CPXM1 FOSL1 LMO2 BNIP1 GPAT4 PLXND1 LDOC1 CBX4 STK35 MRTO4 BMP4 ERBB2 USP4 DOK1 IKBKB ATF5 LDLRAD4 HPS6 ZNF768 SOD3 FBXW7 ISG15 CYB5D2 YWHAG GPER1 NRP1 MED11 NTMT1 COG4 CCM2 ENG ANKRD54 NOSIP SCAF8 ASRGL1 SLC66A1 G0S2 PCIF1 NR2F1 ICAM1 PNKP TENT5B NOB1 PYM1 TRIM47 C1QTNF2 ZNHIT2 MLXIP MIGA2 MECP2 C1orf74 CSK IRF2BP1 SLC25A28 ICAM2 NSUN2 NAT10 ACVR2A OSBP MAF1 RGS3 PAGR1 PER1 LRRC32 EIF4G1 TOR4A ACVR1 UBALD1 RNPEPL1 IL4R CD40 FOXO1 TMEM185A TACC2 ERG PCDH12 IL17RA CCNQ TSC22D1 FOXO3 PTPN1 ERP29 SNX17 TUT7 CHTOP ANGPTL4 RIPOR3 ABI3 ATP2A3 ARL4A MPG CHST7 IL17RC RABL6 SDHAF1 REXO4 ATG2A STX16 VEGFA CNPY3 PHF13 PCSK7 ARHGAP35 POLR1G MRPS34 SNED1 UROD DEAF1 NMT1 ITGB1BP1 SRSF4 TMEM42 NUBP2 NOTCH4 ADM MRPL21 PIAS4 GUCD1 LTBR UBE2Q1 CHMP6 MGAT2 ZFP64 CDS2 PEX14 FBXO32 LRP3 FOXK2 NHERF2 CLEC3B AP5B1 NKAPD1 ULK1 GAB2 CTBP2 CREB1 NDUFS6 FAM43A MUL1 LIMK2 PBXIP1 RUNX1T1 DOHH ULK2 SSU72 UQCC3 TFE3 TSR3 SMC1A GMPPB DDX20 RSF1 HLX TBC1D10B PTX3 IQCC PPP1R16A TMEM53 TARBP2 IER3 RIN3 KIRREL1 ASB6 BPNT2 UROS NARF HYI ABL1 SH3BP2 KCNJ8 LRRC66 PRRX2 PLOD1 MCAT AKAP13 B4GALT5 GADD45G CHPF WDR4 DEDD2 POP7 H1-3 IGFBP5 GTF3C5 CD93 FHIP2B MTMR1 ST6GALNAC2 OLFM1 USP20 CTU1 RIPK1 HTRA3 RNF4 ZBTB16 ABLIM1 CLIC5 P3H1 PINX1 C11orf68 NIBAN1 SIN3A MBD3 PHLDA3 TMEM204 PTH1R RHOB DIPK2B EFNA1 NAT9 ANKRD39 EMILIN1 EBP MAP3K14 ITGA5 ZRSR2 TRIM21 GADD45B ISCA1 GAS2L1 HEYL PPP6R2 RALGDS SPRY1 BHLHE40 PLCG1 AGAP3 ZNF524 DNAJC3 PPP1R15A ACIN1 TNRC18 PDE4B CD248 MGRN1 RNF157 CD83 GIMAP6

Column: 12864_2017_3719_MOESM3_ESM.xls-Book2_Peaks_related_genes_in_LM-Unnamed_4
Caption: recurrent peaks among 4,544 expressed genes in LM, and 2,826 m6A recurrent peaks among 2,1**3**  data 1. m6A peaks and related genes in muscle and adipose tissues. (XLS 3209 kb)
Genes (830): TRIR RALBP1 SPRY1 RILP DNAJB2 SSR1 CAPN15 FASTK MAZ UBA1 HYAL2 BRD10 CAVIN3 MPC2 TCEAL2 ZNF646 BBLN RARRES2 VPS72 LIPE PPP1R9B MTF1 KY REX1BD FBXW4 SERP1 SH3D19 MIEN1 FBXO32 JPH1 ENG ANKRD13C CRLS1 PLA2G12A COA4 TENT5C COL6A2 PPP1R3F UBALD2 FAM8A1 SAFB2 PPP1R3D GPC3 GASK1B LAMC1 PSMD7 GET3 STIM1 EMC4 PCBP4 CRKL C1QA SNRK FAM43A TST CITED2 DOHH NOM1 VIM BAG5 ZNF839 ATG4D SFT2D3 ZBTB10 KDM5C NRDC NFIL3 ERI3 MLXIP FKBP2 LMNA DYNLL2 ARMCX6 TSG101 CLEC3B C11orf68 PARP1 FUT1 KLHDC2 FDX2 ADI1 GYPC MAP3K14 UBE2Q1 NSMCE3 MID1IP1 DACT1 PRKACA SOD2 MRPL9 SNRNP35 ZFP36L1 MTFMT AIFM1 TMUB2 RPP38 IGFBP6 BYSL ATG3 EP300 BHLHE40 FXR2 LEMD2 NDUFB8 HCFC1 NR2F6 SAV1 SLC43A2 AMOT JUNB MCRIP2 CDK9 LHFPL6 UBE2QL1 CLIC5 SMARCD3 RBBP6 CDC42EP4 CZIB TNNC2 ZNF239 GPANK1 PRXL2B DNAJC14 RAB18 DGCR8 TERF2IP TUBB4B MRPL3 DET1 GRB2 SLC44A2 REPIN1 NR1H2 RASA1 NUFIP2 TPST2 SNX21 RANGRF MGAT2 LRRC8A H2AX KLF13 ZBTB47 NANOS1 TFPT MCL1 RUSC2 FUNDC1 VKORC1L1 SH2B2 RAD23B ADPRHL1 CMAS ANGPTL1 TRAPPC2L AUP1 LZTS2 SPAG9 NFKBIA TMEM115 PPP1R12B HR STK25 NR3C1 PTPA PSMG1 PSMD6 MACROH2A1 PI4KB COPS9 CXXC5 ZHX2 PPP1R15A BIN1 ZBTB11 COG1 CHD7 SPCS2 MEMO1 RILPL1 SYAP1 AKT1S1 ANKRD40 ANKRD9 RAB9A RRAS KLHL33 PLXNB1 CPD PRDX4 MRPL40 TBC1D4 RPS6KB1 PEDS1 DTNBP1 PAPOLA FSD2 PPM1J MRFAP1 DHX34 STRIP2 OAZ2 BACE1 UPF2 THAP11 SUPT5H ARPP19 CD14 NOP53 KLHL28 CPEB3 S100A16 GAMT EMILIN1 RRAGD ANKHD1 SIX1 GFOD1 DUSP29 ACKR3 GPRC5C CLDN12 NUP62 WAC ZNF75D EGR1 MAFF MOB3C RAB24 BPNT2 ZNF609 SLC41A1 COA3 GPAT4 ZBTB18 C14orf119 MYC BOLA1 MPHOSPH8 PRMT1 TLE4 YWHAG HIVEP2 UQCC4 ANXA2R CNOT11 TSC22D2 ANKRD39 ARL6IP4 BCAT2 SNTA1 SERTAD2 HOXA5 FBXO31 TRMT2A CCDC6 COX17 SPR SLC10A3 PABPN1 SAP30L ATXN7 LMOD2 ARF6 MAP3K11 CCN1 MRPS24 CDKN2D ILRUN FITM1 CTXN3 SOX11 SHISA2 POLG CHD8 PCED1A UBTD1 ITM2B ARAP3 WNK2 AHDC1 RPL31 OGDH PPP1R14B BRMS1 HMGN2 KAT6B YKT6 MMP2 ARGLU1 MBP PAGR1 TPM4 ILK FKBP4 SNAP29 AKIRIN1 ARPC5 MTA2 RAB10 TEX2 ARAF SRF ZBTB16 BRD3 SMPD1 ARMCX3 TUT7 LRCH4 ADAMTS1 C5orf24 CCDC80 TMEM59 CACNG6 HOXA6 CCDC124 PEBP4 SCN4B LRRC47 LTBR TPM1 C9orf40 CHST15 SART1 SCO2 RNF7 AK1 MAPK14 SART3 ZNF628 THAP7 RPP25L FAM53B AAR2 ATP1B4 NOS1 FOXO3 MMP14 SOCS7 ACTN4 RANBP1 MYOG FOXN3 E2F6 C1orf74 TIPARP DNAJB1 LAMB2 C2orf42 SDHAF1 TNIP2 UQCC3 ANGPTL2 FBXL4 BTG2 DEPP1 NDUFC1 KLHL21 AHCYL2 CDC37 BMPR2 SPTSSA MRPS26 APP OTUD5 PTEN ZFP36L2 LRRC24 PI16 VEGFA CDK12 CHST14 MAP2K7 SMAD6 NDUFAF1 LENG8 RNASEH2C TREX2 BAG1 NOSIP ZNF830 RPL36A TPM3 ZBTB7B BRIX1 PERM1 NSD3 SAP18 SCAND1 ACSM5 SLC44A1 IGFBP4 HIPK1 CCDC8 SCN4A PET100 PLPP1 TADA2B ZRANB1 KLF6 ZBED5 QRICH1 CLU KIAA2013 HMGN4 PGAM1 ENHO IL18BP NMT1 APLP2 PRELP PFN1 DAG1 KCNJ11 CDKN2C NTF4 ZBTB7A LRIG1 SLAIN2 CAMK2D MYO18A PPP1CC SHOC2 DCUN1D5 RNASEH2A EDF1 PLPP7 PDCD5 RSPRY1 LUC7L POLE3 MYLIP PPP2R5A TRIM44 MSL1 NUDCD3 STX16 BORCS6 KCTD12 ATOH8 RCN1 SLC35F5 POP7 USP21 UBALD1 CLPX KERA TTC9 SH2B1 SOD3 EXOSC4 GSK3A CACTIN ZNF524 SUMO3 MAF1 PGRMC2 ACSL1 CLIC4 DESI2 TIMM13 FEM1B IKBKG DENND4B RAPSN RBM8A SENP8 DYNLRB1 GGNBP2 FKRP CACNA1S KIFBP ATXN7L3B H1-3 SLC9D1 NAA15 UQCRQ JMJD4 CUL4A LATS1 LACTB ACTR2 HSPA2 SPRY2 TRMT112 SWSAP1 H1-10 PCCB GADD45GIP1 SERTAD1 NTN4 DUSP28 DPT EIF1AX SRRM2 SH3BP5 GRN MARVELD1 NUS1 TNRC18 KCNJ8 WNK1 DVL1 HNRNPH2 KLF9 KIAA0513 NOL3 PAIP1 CLEC14A SNRNP70 BCKDHB CLTB FAM78A C8orf82 GSK3B MAP3K10 ZNF696 STARD7 TGFBRAP1 CFD EPM2A PSME3 EIF4EBP2 RARA NDUFS6 MAPK8IP3 FEM1A KCNN3 CCDC85B UNC45B ST3GAL2 SLMAP PRKAG3 MBNL2 CST3 WDR26 PLEKHF1 G0S2 SNX27 UAP1 DCAF7 STARD10 CIB1 PER1 HSP90B1 RBBP7 MIF CASZ1 TNIP1 MRPL36 ATXN1 CSNK1G2 APBB1 ARIH2 C1orf35 ACBD6 SMTNL2 TGFBR2 TMUB1 MIB2 PPTC7 INSYN1 GALNT15 PHOSPHO1 SRRT HOMER2 PRSS23 CSNK1A1 TRIM72 MAGEH1 ZNF503 CARNMT1 ABCD1 HDGF ARK2N SMIM15 GPRC5B SUDS3 TBC1D10B ETF1 GLRX5 MRPS34 CD164 SLC12A2 RAB21 ZFYVE1 SUN2 TGFB2 IRS1 RNF19B NOTO RAB35 PPP1CA CD63 LIG3 ANGPTL4 TMEM47 NPEPL1 FAM50A CEBPG FOXO1 FZD7 HSPB3 SCN1B CPOX PIGY CST6 TNKS2 SPAG7 RBM38 CEBPD PURA AEBP2 ECSIT LAS1L SGMS2 ADO ZNF316 PTOV1 PROB1 PUM1 TXNDC15 SRPK3 YWHAH AEN PPP1R16A RHOB KIF3C CDC42EP2 PDP1 FRZB PENK RITA1 USP2 SYNPO2L ZNF768 CACNG1 JOSD1 TASOR CD93 UTP3 AHNAK CCNL1 BRD4 EGLN2 CREBZF NELFB KLHL30 ZBTB48 UBE2H BRMS1L APOE CDC42EP1 GYS1 MAX C19orf53 HNRNPU MAGEF1 DEPTOR SPCS1 MYOC EMC8 TIMM29 GORASP2 METAP2 NR2F2 KLF4 ABHD17A DMPK CHMP4B P2RY1 MGAT1 TSC22D1 IMP3 COX6A2 PPP2R5B TOR1AIP1 TBCD CALU NRIP1 DUSP10 GARRE1 FBXO9 IGFBP7 COQ8A KAT8 CCDC71 INO80C ZNF22 PRPF38B TMA7 IRF2BP1 SDHB FGL2 IER2 ZNF516 SIX4 DHX32 POFUT4 KCNB1 MTMR14 PSMD2 ESRRA PTPN21 NUDT4 HEXIM1 SLC35A4 NARF GOLGA4 PELO RHBDL1 USP38 SRSF11 UCP3 DDT MAPKAPK2 TSLIG3C FN3K AKIRIN2 BAHD1 HBEGF HSD17B8 SFSWAP TRAPPC12 ZNHIT2 PIGQ NAA38 NCK2 PODXL HNRNPAB LMTK2 EMC9 FOXO4 C1orf50 GPS2 FKBP8 TMEM259 NAA50 FAM47E-STBD1 KLF5 MLEC DDI2 TESK1 RBM42 TRIM8 DNAAF2 SMIM12 EHBP1L1 TMEM204 RTL6 CDK2AP2 TSR3 MINDY1 NFKBIB NXT1 IRF2BPL MAN1C1 MORF4L1 TBCB KLF15 EHD2 ZNF697 DIAPH1 ZNHIT6 APBA3 LONRF3 FSCN2 FAM32A C22orf39 MAP4 JMJD6 ANO5 DCUN1D3 URI1 TNRC6C ECI1 MSL2 PPP1R26 PARP3 PPP1R3G FH RING1 RNASE4 SRP68 CAVIN4 DLG5 AMIGO1 PLIN4 GADD45G GNAS NUDC FOS BRD2 PXDC1 OGA RNF128 WDR24 PPP1R14C SERTAD3 DEAF1 ZNF672 APBB3 CAPNS1 CNRIP1 CDC37L1 PHPT1 SGPP1 HNRNPUL1 SMG5 CCDC102A UPRT PPM1B SMAD7 PPP4R3A OSR2 DR1 ADCK2 DDX59 CLDN5 TMEM243 DEK BICRA UBE2K MUS81 CCDC86 RRBP1 FAM174A CD248 PPP6R2

Column: 12864_2017_3719_MOESM3_ESM.xls-Book2_Peaks_related_genes_in_LM-Unnamed_5
Caption: recurrent peaks among 4,544 expressed genes in LM, and 2,826 m6A recurrent peaks among 2,1**3**  data 1. m6A peaks and related genes in muscle and adipose tissues. (XLS 3209 kb)
Genes (1885): LARP1 COX6A2 DCUN1D3 DYRK2 TMEM127 GRPEL1 MLXIP PSME3 SH2B3 IKZF5 TMA16 SIDT2 MRPL44 CHST12 FRMD4B GPRC5C MLH3 CLK2 CYBRD1 CTNNA1 KHNYN THOP1 PEAK1 DUS1L MACF1 TAPT1 TIGAR MYCT1 RAB11B ZNF524 WDFY1 TSEN34 TMEM185A NOL9 MFAP3 NXT1 MYH9 ASB1 MAP3K3 ZNF518B ELOA ACAD9 VPS9D1 PALS1 ITPK1 HEXD SPTB CHKB C12orf43 ESS2 CNPPD1 FRAS1 TRIM39 DDX47 CHD9 ZEB2 ADAMTS2 UBE2G2 CNN1 AIMP2 OTUB1 LTBR MFSD11 ZNHIT3 DGKZ KDM7A CDCA4 GDPGP1 FRMD8 VWA1 GLRX5 EHD4 ENHO KLF4 INKA2 NAXE SH3GLB2 ZER1 WDR45B ENDOG PTGFRN PMF1 TIMM44 ERCC4 UQCC1 FBXO21 MRM1 RETREG2 YIF1B UNC45A NECAP2 IMP3 IL1R1 ECHDC2 USP4 DEDD2 TSPAN14 MED27 NENF MAF1 BTBD2 DTNBP1 SLC25A37 HEXIM2 PDP1 RLF STX17 XPO6 MIER2 GATAD2A CNOT9 ZFP36L1 PPM1L MKRN1 BCKDK MSANTD4 BCL3 ASB10 TNFAIP1 COA3 NDUFA10 SSH3 FAM107A AGPAT2 SYNC ANKH GNPTG VEGFB TTC31 ARID5B NSD1 MAFB PLEKHG3 KLHDC4 APOA1 CLINT1 NEU3 CCNL1 CHD2 CUL4A SUPT4H1 TOR1AIP1 SSR2 LRRC41 GPR153 ELOVL1 ANKRD27 TMEM43 LRCH4 SIRT3 TRIM7 KNOP1 RBPJ FBXW2 CTSC PRKDC TBX2 MSRB1 ASB13 RUNX1 SLC29A1 DAG1 CNPY3 PRSS23 MARVELD1 MAPK8IP3 NCLN TPRA1 FAT1 SAP30BP RXRB IFNAR2 CCN1 RPS6KB2 NT5C1A INPPL1 BCL7A USP54 PCBD1 ABCF1 STARD7 AXIN1 GIMAP6 GJA4 PDE4D NMT1 H1-3 ICMT SLU7 TTC19 RILP TCF15 ETV3 SPOPL SDF4 RHOBTB2 OGT SUSD6 WDR91 RNF6 NNAT YJU2B CD99L2 GTF3C1 FBXW4 NEO1 PHACTR2 PDIK1L ZNF598 FASTKD5 PTCD3 CDK12 ADRA2C TIAM2 TRNAU1AP IP6K1 NCOA5 DNAJA4 MIB2 RIPOR3 SEMA3G IKBKG COX19 SSH1 SDHAF1 TNFRSF1A SOCS3 CNP CNOT8 CYB561D1 CCDC124 SFT2D3 ENDOD1 ZNF71 SPRY1 LINGO1 SCAF8 ANKIB1 SH3GL1 PAFAH2 RCL1 BTBD9 LRP10 EMSY C1orf174 TNIP2 SLC25A19 ABHD2 FUT1 NKAPD1 WDR33 SMYD5 SLC25A28 KLHL22 TMEM204 C7orf25 RAB9A INKA1 KAT5 NEDD4L ACKR3 CIB2 JOSD2 GALNT10 MEGF8 RNF157 DAAM2 KBTBD4 DAXX POLR3E SLC22A5 TMEM200B ARHGAP21 IRF2BP1 GRAMD1A ATPAF2 BRF2 SOD3 CLCN3 LMO2 ARHGAP25 RAB22A RTF1 RABGEF1 SCARA5 ERG NTMT2 RHOT2 BAZ1B MYBBP1A NET1 CUL1 MRM3 BTBD7 SOX11 MRPL54 TACC2 HOXC6 TRAPPC12 LDB1 EP300 FBLN5 ECSIT FAM3A TMED9 ZNF703 RGS3 BCL9 BLOC1S4 ARHGAP35 RPP25L PACSIN2 SNTB1 SETX NOP2 LIMA1 MYLIP NDUFV3 SLC10A3 MTHFR MAP2K6 AVEN PLCD4 DAB2IP NME2 HTRA1 SLC39A13 PPP1R26 JUNB MEN1 ATP6V0E1 MXRA8 RPUSD1 LENG1 TAF8 LAMTOR1 MPV17L2 MGAT1 METRNL TRIM26 CDC42BPB PRPF31 IER3 SH3BP2 MMP11 SIAH2 CCNK ZNHIT2 PPP2R1B PYGO2 PTPN1 ANAPC15 NIBAN2 ADCY1 ELF1 KLHL18 ST3GAL2 CKAP4 LIN54 C1QA LIFR PENK PLEKHO2 RAB35 NDUFAF3 NAT10 RDX NOP14 ACADS SLCO5A1 TLNRD1 SLC16A1 CC2D1A FJX1 PPP1R10 WHAMM PRR14 BMP1 ELOF1 ERBB2 PBXIP1 UBIAD1 COG8 WTAP PCNX3 RORA KCTD2 CEP19 RIT1 C19orf47 NEU1 DOLK TM9SF4 TAF11 TACO1 MEDAG FKBP8 MAST2 SWSAP1 MAP2K4 ARF6 PEAR1 PTX3 ZNF696 MRPL21 DOK1 ZC3H12C MAPK12 ERN1 PPP1R3E PLAU ZNF281 OTUD4 TMEM186 SCARA3 PRPF18 HSPBAP1 TBX15 TAX1BP3 PPFIBP1 SLC25A34 SLC7A8 RUNDC1 GLIS2 RAPGEF2 RBM4B SUMO3 INTS11 ITGA6 CAPN1 UBE2L3 DGCR2 MPI TOR1A LRP3 ENTREP1 IAH1 RFFL KCTD6 BRMS1 LUC7L INSYN1 PDZD8 AVPI1 HSF1 PPP4R3A DDX56 CCDC6 ANGPT2 DFFA MRPS24 CD40 UBALD1 CCM2 PSKH1 RGMA ATXN1 PINX1 PIAS4 JAGN1 BYSL STIM1 CTXN3 TMEM100 ANKRD9 PGAP6 TBC1D5 LACTB DNMT3A ZNF250 ECE1 DIPK2B NOCT CHPF HCFC1 SOCS6 EHBP1L1 NUDT14 ZNF202 CPD SMIM12 ARHGEF6 ARHGEF3 SCAND1 RABL6 TEAD4 CITED2 CCAR2 SH3PXD2A ST6GALNAC2 B4GALT5 GARRE1 SOCS5 ZBTB10 H2AX MKNK1 KCTD12 GPER1 PSEN1 LMO4 RPL36A CTDSP2 LMF2 TBC1D10B TUSC2 MAGIX ATP8B2 CCNT1 TELO2 PPP1R9B TMEM8B DUSP28 SLC75A1 ZCCHC14 TGIF1 PITX3 SUPT5H ZRANB1 TMEM80 WDR4 PEX14 KIAA0513 PTPRCAP HOXD8 GRPEL2 MUSK NUDT1 EIF3A FOXRED2 RHOJ MAML1 WDR82 SMAD2 UBD TRIM8 AGAP3 LIMK1 NR2F6 SAP30L HAUS5 TUBG2 KIAA2013 PLAT RING1 VPS26C EMC10 G6PC3 PTH1R EXT1 SYMPK NARF GADD45G AMBRA1 TENT5B DUSP7 GADD45GIP1 HMGN4 PNN MUL1 GAB1 KDM2A POLR3A CAVIN3 VPS18 NFIL3 RAB24 CTU1 IVD RSF1 GIGYF2 BSDC1 TARBP2 KMT2A POLR1A RUSC2 USP10 TMEM259 SLC25A44 LRP12 TBCC SIX1 CALML6 ULK2 RALB BICRAL ZNF628 ZNF511 AUTS2 TIA1 MCRIP2 GLT8D1 KLHL12 FAM43A ARL16 EGFL7 PPM1G ZEB1 ABHD17A ACTMAP TRPC4AP BACH1 TESK1 POLR3K GJA5 SEMA3B MYOG ZNF408 PHLDA3 MID1IP1 KCNH2 SCAF1 GID8 BLOC1S5 MRPS27 TBC1D17 MYLK2 TTL MAPT DUSP26 CTBP2 ARHGAP6 UPRT STX6 TRIR RRAD ROGDI LAMTOR2 PRRX2 TRADD PLOD1 STK35 CDK10 TEAD3 CSNK1G2 INSIG1 RPL13 MEOX2 TSLIG3A ADNP PPP1R3G HDAC4 DNASE1L1 CCDC51 SLC43A2 RGL2 NTF4 SMIM15 ZBTB11 SLC41A3 FGL2 DDI2 IRS1 RIC1 CCDC71 UBE3B HOXA6 PHF13 ASB8 CILP KCNA7 NPLOC4 CDC42EP1 DHRS3 CSGALNACT2 HARS1 UBE2Q1 TXN2 C1QTNF5 NRIP1 GFOD1 TTC28 MLLT1 PRPF38B CHCHD5 ZDHHC5 MRPL36 FOXN3 TET2 AKAP8 CAMSAP2 KDM4B SEMA6C SATB1 ZBTB43 ZFP64 ANKRD2 ZNF691 CREBBP EXOSC2 PLXND1 TMEM120B SIX2 HPS6 SLC5A6 VPS11 AP1G1 FZD7 CLMP SLC25A29 ULK1 PHETA1 AKAP8L CEBPG AEN ABL2 TFIP11 CLEC14A SPRY2 FITM1 LMTK2 TAPBPL ICAM1 PMEPA1 HNRNPH2 RAMP1 CAMSAP1 MRPL14 IGFBP5 C10orf71 OGFRL1 NISCH TMEM129 ITGB1BP2 HMOX2 MICU1 WDR26 ZNF641 TENT5C ING2 MXD4 USP24 TM2D2 DERL1 EGR1 IL10RA GDE1 MYO18B MAP4K4 ARL4A ABHD1 MESD TMX4 RPS6KB1 STK25 TBC1D1 FZR1 YJU2 SOBP ARRDC2 C1R DDR1 LEMD2 ASB6 COA4 MICAL3 ZNF503 RHOB A4GALT DNAJC18 CARNS1 YIPF3 ATN1 RPS19BP1 OGFOD1 BET1L OGDH ZDHHC7 MICOS13 CCL21 KMT2D LRIG1 NOB1 TNIP1 MEF2D LMAN2L CD14 ZNF428 MRPL38 LIN52 FDPS SIRT7 C11orf68 ZNF839 C2CD2 ZSWIM6 RASA3 LSM7 MGAT2 EGLN3 GSTZ1 ZFTRAF1 RRAS ZBTB48 ZDHHC18 ABCF3 PAGR1 DPM3 VAPB NEK9 PAG1 ZBTB18 MRTO4 MED9 USP30 NANOS1 FBXO42 PTPN21 MOCS1 ZGPAT ZSWIM8 MTMR3 TAB1 EDC3 RPP38 PPP1R16A G0S2 TRIM3 VPS37B CPXM2 IFNGR1 FIZ1 ZBTB9 LARP4 PRKRIP1 MRPL40 CDNF C1orf50 TENT4B PPARD ST3GAL1 SGK1 PLEKHH3 MAN2A2 LCLAT1 ANKRD40 DEAF1 METTL1 ICAM2 ZNF148 ETS2 PLEKHO1 RRP8 ING1 SENP6 SLC25A25 POPDC2 RAPH1 AUP1 AEBP1 ADM TOPORS PSEN2 PLCG1 TTYH2 CNOT11 CCNY DDX21 ASXL2 GEMIN7 LZTR1 ACVR1B MAP3K11 NAXD QPCTL GOLIM4 TOR1AIP2 ABRAXAS1 GATD1 CIPC CAVIN4 CALR RPRD2 TRIM68 RHOU POLR1B NTHL1 ACTR5 STAU1 IRF1 GPAT4 TMUB2 SLC66A1 RAB3GAP1 ALS2CL PPARA RNF217 SFRP2 TECPR2 SGSM3 RAB11FIP3 ADPRHL1 MIF TSR3 PQBP1 GAS2L1 MOCS3 STRIP2 MMP15 CPTP INIP TMEM160 ADPGK ALG12 NR2C2 GALNT11 PODXL RNF26 BACE1 ZFAND2B SLC25A20 RNF19A COMMD9 COL6A2 NOTO POLR1D DCAF10 TINAGL1 CD151 CNNM4 MKKS MED1 RNF144B RCOR3 YWHAG GMPR PFKFB4 ATXN7L3 CHST10 RUNX1T1 GAS7 LRRC30 THTPA ACIN1 QRICH1 SYVN1 DICER1 LLPH EIF4G1 MRFAP1 PIGU CAPN15 B3GAT3 POMGNT2 SNRNP35 ZHX2 KAT6A ATXN7L3B MRPS26 NUAK1 GUCD1 CDS2 SAFB2 DPP7 ACTN4 CREBZF MED13L NHERF1 TRIM27 GNA12 MON1B ASXL1 RCSD1 RARA VAMP8 PRPF19 POLR1G NPEPL1 OLFML2B RAB8A ANKRD39 NOL3 CRIM1 SLC38A10 LARP4B CSRP1 SPPL2B SCARF1 NAT9 CORO6 CYBC1 SCO1 ZNF410 POP5 GRHPR GSE1 WASHC1 TTYH3 SERPINE1 CIAO3 SCAP AZI2 UBTD1 DAZAP1 KLHL30 USP2 RELB RRP7A ZBTB7A RCC1 ZNF830 KLF3 ZBTB41 DDX20 ZDHHC12 ADAMTS5 IQSEC1 SEMA6A HYAL2 RNF4 ZNF384 TPRG1L CACNB1 THBS1 WRNIP1 CFAP410 SGMS1 GEMIN6 EIF4EBP1 TBL1Y DOCK9 PRCC ECI2 ATG14 DVL3 WBP1L CALHM2 TBC1D16 CTIF ZNF787 ZFTA AMOTL1 CHD7 PPP2R5C ZNF282 UBE2QL1 CHLSN BCL9L TADA2B ASB2 RREB1 MARCKS BRD3 MAP3K14 ACVR2B RRS1 STARD10 FZD4 PITPNM1 YAP1 MRPL17 EPM2A RABIF HSPB3 TMEM175 MTSS2 UBTD2 IL17RC THY1 PPM1F SLC67A2 ENG AGAP1 GPATCH4 LSG1 FBXO32 KLF13 E2F4 OAF C8orf82 PIGQ POGZ TRIM21 ENPP1 ACSS1 RTF2 IGHMBP2 SLC25A43 CREB3 DDX49 FEM1B DYRK1B WDR47 KLHL25 SETMAR CCNQ SZRD1 DTX2 PPP1R15A ZNF576 OTULIN C14orf119 RAB8B SPPL3 P2RY1 TBL2 THAP11 RNF19B ADI1 TEX264 ECHDC3 ZHX1 BORCS6 TEPSIN ZDHHC3 TMEM51 ATF5 SUPT7L ROBO4 VPS13D DNAJC3 NSFL1C TBC1D25 SP1 LARP6 MMACHC BCAM GAPVD1 HEY1 FN3K CHRNB1 UBE2Z WDR97 UBE2J2 CHMP4B PDE4A FAM131A STC2 ABLIM1 CARM1 LRRC8B SLC35A4 TRIB1 MON1A AFDN PDZRN3 PARP3 TMEM214 KAT6B DVL1 KTI12 SHC1 PCED1A TMEM263 DDX42 SH2B1 GPS2 IER2 DUSP29 HARS2 NHERF2 YPEL3 SLC7A2 EMILIN3 ERLIN1 FBXL19 GET4 WNT9A RNF122 KLF6 CCND3 LETM1 DEF8 SEPHS2 CMTM6 PPAN TRAF2 CBFA2T2 UBE2O PABPN1 MECP2 BMP4 IL17RA ABRAXAS2 ZNF438 SLC25A38 LRRC47 PITPNM2 HTATSF1 ICOSLG GNA11 MAGI1 MED11 ZFP28 ZNF496 GNB1L SERPINH1 PHPT1 GPANK1 GDF9 EXTL3 IRF2BPL CLN8 DHX8 SYNPO2L BPNT2 UROD KCNQ5 TAL1 DRAP1 TRAF6 EFNB2 ADGRA3 N4BP1 PSMG4 SLC31A2 FBXO28 CD93 B4GALT1 MMP14 PTPRM KCNB1 TRNP1 CCSER2 DIPK1B ZBTB2 CLCN1 HIVEP2 HOXD4 PIK3IP1 MORC2 SH3BP5L ZNF275 CLEC3B TMEM167B KLF9 FTSJ3 PABIR1 ADAMTS15 FAM50A IL4R ADCY2 SNRNP70 MRPL9 FKBP5 ZFP30 RPRD1B LYN ITGB1BP1 ARX SMTNL2 GLYR1 RCC1L EDF1 NELFB TTI1 MAPKAPK3 BRWD3 NIPBL GRWD1 C22orf39 KIF1C TSC22D2 CWC22 COL5A1 ZNF740 SSU72 EFHD2 FBRSL1 RASSF10 CSRNP1 LRRC32 NSRP1 ZNF276 OLFML2A HADHA CDAN1 RANBP3 JOSD1 ADIPOR2 PRMT2IP CDIPT CBLB PUS1 ZNF76 ANAPC7 OLFML3 GEMIN5 KDR C19orf53 EWSR1 IRAK1 JMJD6 MAVS RALBP1 DELE1 DDX31 KLHL33 EPC1 EMILIN1 TFE3 FDX2 INO80D ABL1 TOR1B FBXL3 PLEKHJ1 UQCC4 UNKL THBD SLX9 NUDT2 LRRC42 MXRA5 KCTD20 ATP2B3 NPR1 PLEKHF1 CDC42BPA SIN3A SLC8A3 UVRAG PDE7B DUSP6 TTC9 CBFA2T3 DUSP23 ACVR1 CHERP POP7 CDR2L RIPK2 CDK9 THAP12 LRP6 ZNF768 KLHL26 AP5S1 ZNF692 MBD3 F3 FUT8 B4GALT7 POFUT1 GOSR1 ITGA5 GLI4 NSD2 WIPI2 MRPS11 PRP4K SIX4 ADD1 SYT12 TGFBRAP1 COG4 FBXW7 PER1 GIMAP4 LRRC20 AP5Z1 JAG1 AKT2 GFOD2 PCSK7 SLC25A36 TXNRD1 NUP62 ETS1 LENG8 KCNJ2 IGSF3 KCNA5 KCNQ4 C1QC CLDN5 SPOP ATXN7 ISCA1 WDR55 FHIP2B PAF1 MAMDC4 LHFPL2 RBM22 FAF1 B3GNT3 PPP1R3D SDF2 ADGRA2 GRK3 DDX54 KY CCDC102A SMUG1 CREB1 ARAP3 SECISBP2L ITPKC RRAGC PYM1 BNIP3 TMEM9B SLC16A3 GATA2 TAF1C E2F6 AKTIP SLC16A5 SCAF4 TSHZ2 AARS2 MBTPS1 SLC35E1 TAF5L TRABD STK11 REXO4 DAGLA ANTKMT RNF185 FOXO1 PRR22 JADE1 RND3 PDE4B TRIM47 BICRA ISLR ADGRL2 USF1 TMEM141 NIBAN1 RCN3 CD83 EGLN2 NR1H3 N4BP3 ZNF70 CDH11 TIMM29 BHLHE40 RGS2 ZIC1 ZNF205 NOL6 RNASE4 PAN3 CBX4 CCDC69 CTR9 B3GALT6 BCL2L13 GPX7 MDM4 SMPD4 PCYT1A BSCL2 PLPBP EHD2 EXT2 TSPAN17 CACNA1S ZNF174 POLR2E PPP2R5B MRPS2 NTMT1 SBK1 PDE7A ERF ZNF652 RIN3 CD44 FNDC1 DESI2 TBC1D9B CHRDL1 CEBPD KIRREL1 TIMM22 SRSF4 HMCN2 ZC3H4 SPRED2 TIMM13 FOXO3 FAM20B RARRES2 SRF ZBTB17 LRCH3 TSKU CD34 AP4B1 CD2BP2 DEDD MYOC ADGRD1 RNF145 EFNA1 KCNJ8 ATG13 DUSP10 GGTA1 CREB3L2 RTL6 UROS GCC1 IGFN1 ATP6V1F ZDHHC14 THRB BRD4 ABHD12 SH3BP5 GADD45B ALDH5A1 CDKN2C MRPS34 ACTR8 FAM53B KLHL29 BNIP1 PELO FURIN PI4KB C1QTNF2 MEF2A NRBF2 TERF2 CPXM1 S100B CA14 TBC1D20 KDM1A CCN2 C5orf24 ZNF526 NUMA1 FAM171A1 ARHGAP31 LNX2 PXDC1 TEN1 DIAPH1 CHST14 IKZF2 PARS2 SP2 NRP1 GAB2 GHR PICK1 AFG3L2 PKN2 TANC2 MRPL16 NR2F1 IRGQ TSHZ1 SLC25A30 SMG7 CSK NUP98 ADPRS PURA PRDM4 PLK2 MGMT C19orf25 FITM2 FYN KCNT1 ASRGL1 CCDC85B COG1 MAGEH1 SEC22C CIC ARID1B RANGAP1 INTS3 KSR1 PHKG2 KCNJ11 LRRC14 RBM38 EGFLAM PSMD4 SNRK KLF7 FBXO31 HLX ERLIN2 IGDCC4 CACFD1 IKBKB NXN MTMR10 RNF146 OLFM1 GBP1 CCDC9B RAB29 SERTAD2 BCAR1 CDC42EP2 RPS6KA2 RRP15 SLC35F6 CYB5B RILPL1 GAREM2 PHLPP1 APOE TOR4A CORO2B RAPGEF1 ZBTB34 UTP3 COLGALT1 HPS4 SETD7 EBP ZNF366 VCPIP1 BHLHE41 GRB10 NDUFS6 BTBD3 CCDC149 CNKSR3 TXNL4A HOXD9 TPPP3 CLK3 MAU2 SERTAD1 AP5B1 EIF6 EVI5L DLG5 POLR2C GRK2 TOMM40 TMEM115 STX16 XK NOSIP ANGPTL4 CANT1 NT5M MRTFA PI4KA UBP1 CCDC86 TMUB1 CLUH EXOSC4 LDLRAD4 VEGFA KDM5C THSD1 TRAK1 BAP1 VCAM1 LHFPL6 SART1 RNF40 ZBTB47 ARMC6 NSMCE3 DESI1 PUF60 BOLA1 PCBP4 ERP29 P3H1 C1orf74 CLDN12 NFKBIL1 SEMA4D SLC22A23 POLR2M STARD3 PAQR3 SAR1A DLL4 AMIGO1 CCDC88C PC MEX3D MTMR1 RBM15B POLR1C EFTUD2 NSUN2 THAP1 MED18 ACTR2 PDIA4 MIDN KLHL21 MMP19 PEG3 TXLNB GCHFR KBTBD2 PROB1 EXOSC6 TRIM65 ZNF697 CRAMP1 VPS51 ZNF274 SEMA3C PCGF2 PPP1R3B ACVR2A ZNF398 PODXL2 FAF2 ANKRD28 PIK3CA RCN1 ORAI1 PRUNE1 WNT4 NAA10 CDK13 MCAT RBFA MAP1B ARPC5L EHD1 ELP6 PEMT FEM1C ZNF362 SAC3D1 ACAA1 SASH1 LRRC8A NFYC TP53RK ZBED5 CD248 TLK2 PLCB3 FUNDC2 H1-10 SMO RETREG1 RGL1 ZRSR2 TREX2 DBNL EN1 TBC1D13 PPP1R8 KLF16 PCDH12 FDFT1 OSBP USP12 ISG15 CCDC9 YAE1 SLC2A4 FOXK2 NUBP2 FOXK1 ZNF213 ANGPTL2 SIN3B VPS37C CARHSP1 UQCC3 TRIM66 E4F1 RIPK1 ZNF777 SERTAD3 PREP SUPV3L1 ADO STX5 KAT7 IQCC TMEM177 TAGLN WDR45 GOLPH3L PPP6R2 MRPS33 GALNT2 KDM8 SLC29A2 TXNDC15 PYGO1 FAM78A SIGMAR1 ATG2A ZFP36L2 DHX34 BRAT1 TMEM42 BCL7C MAMSTR TNS2 TOE1 SETD5 HSPA2 AHDC1 IFIT5 GPR146 POLE3 CDC42EP4 TRAPPC2L P3H3 ADRB2 GPC1 JAM3 TSPYL1 DNAJB1 DENND2B CYB5D2 KCTD10 BEST3 B3GALT4 RNF121 CHMP6 CHTOP RRBP1 HOMER3 OTUD7B HES1 CPT1A TRAK2 GALNT1 TUFM SCN4A HEXIM1 SPRING1 SLC35E2B ARHGAP1 ATG4A FKRP FAM13A OTUD5 CHMP1A MEX3C URGCP RDH14 UBALD2 HS6ST1 SYNJ2BP WDR5 FEM1A RPP14 CLIC5 DOHH CRELD1 TFEB DEPP1 ZNF7 KHSRP ELMO2 POLR1E GGA3 FEN1 GBA1 OLFML1 SYDE1 MYC MRPL46 MRPL28 NOTCH4 GIMAP1 PEDS1 SYNE2 POFUT4 CUTC PPP1R12C PBX2 EML4 D2HGDH SRP68 RETREG3 TRIM41 TRRAP RALGDS VIT ATP9A VPS28
